Paper: PMC10987549 (part 7 of 13)
Gene lists read by software from the paper's tables and supplementary files (Rummagene). Names were converted to human gene symbols, whatever the organism studied; row order is not kept.

Column: 41467_2024_46540_MOESM7_ESM.xlsx-FB1-gene_1
Genes (1016): USP48 CRIP1 TIMM17A IER2 FOS SERPINE1 GSTO1 ANGPTL1 NAAA AFF4 PPP1R15A CDK2AP1 SURF4 FAXDC2 RAB18 UQCRQ C1QTNF1 MCUR1 OLFML3 SELENOS ARF5 CHSY1 TMED3 IER3 NPDC1 CHCHD5 YWHAB ARL4D SQSTM1 KLF2 GYPC GLDN ID3 OST4 CDC42 SP5 NR4A2 PDLIM3 ZYX NFKBIA RNF181 HLA-B GSTP1 TNXB HIGD2A PER1 EPHB6 ARL6IP5 CUTA MYDGF PLBD1 CNOT8 CD14 VASN EIF4E NABP1 PLIN3 SLC25A37 NDUFS3 NME1 VDAC1 HEBP1 C15orf61 UGDH COPS8 ATP2A2 IL1R1 ATP5MC2 CLDN11 ANXA11 FCGRT MRPS34 CD248 PPM1G TBCA SYPL1 SH3PXD2B ARF4 CTSF LMCD1 BANF1 SDCBP CXCL14 BZW1 UQCRFS1 WIPI1 ARL4C ZNF580 CYC1 PPIC CDH11 LHFPL6 EMP1 NPC2 IFITM1 MED21 KAT8 HSP90AB1 SMIM12 ISG15 LIMA1 TXNDC17 ZBTB38 SOX15 LRRFIP2 FBN1 EMP2 BIN1 HNRNPU RRBP1 UQCC2 UCHL1 FXYD5 CIAO2B SAR1B JAK1 FBLN1 SEC61B PPDPF LUM SNU13 UBXN4 SKP1 GOLT1B PSMB9 DCTN2 SHISA4 HMGN1 CCDC85B CDC26 EMD RAN ALDH3A2 DDR2 NDUFAF3 TRIR NOVA1 CALR ADK ATP6V1F ITM2B ERGIC2 ADAM15 C1QTNF4 TXNIP UBE2D4 ANKRD12 LEPR FOSB SMIM14 PYCARD LMAN1 ARPC3 RAC1 SUB1 IGFBP7 CD9 STMN2 IGFBP6 MORF4L1 SH3BGRL SNX3 PDGFRB VPS4A FAM174C LTBP3 MRPL20 ABL2 POLR2A TLN1 ID1 FBLN2 INSIG1 SSC5D RIC1 PSMA3 FAM177A1 CAV2 C3 SNX6 PSMA1 CTHRC1 DESI2 PTPRS FSCN1 ZFP36 HAS1 GREM1 DYNLT3 GRINA TPM3 RRAGA EBPL SF3B6 IL16 CA12 NUMA1 CD302 MFAP4 CRYL1 CDIPT EPHX1 BTG2 DYNLL1 BNIP3 NDUFA11 RAMP2 GLS ARLN CPVL SPTBN1 POLR2F TFDP2 FMOD SPON2 COX4I1 OAZ1 EMCN RAB5IF IRF1 CXCL12 SLPI HSPD1 XBP1 HAGH NDUFB10 RAB11A OMD ANTKMT CADM3 COL3A1 PSMD3 EIF3F GUK1 IGFBP4 PSMD8 BBLN C6orf62 VAT1 IFI27 GTF2H5 SPTSSA CST3 CYP51A1 TNFRSF1A PSMB3 RER1 PAXX ANGPTL4 NME4 METTL9 FKBP10 TMEM167A UBL5 CRIP2 H1-0 RECK FIBIN TNFAIP2 POSTN ZNF302 GPAA1 MRPL34 ABHD12 B4GALT5 MYL9 AHNAK SNX21 B2M EEF1A1 NBL1 QPCT STEAP4 CREG1 MYL6 RUNX1 ADAMTS5 PSMA2 UBB ACKR4 MTSS1 MRPS26 COL15A1 SEMA3D TGFBI SLC38A10 PLD3 NDUFS5 FEZ1 CPXM1 CALM2 SLC29A1 TRAPPC5 SRRM1 ZDHHC24 RGCC MMP2 UXT VAMP2 CRTAP SFRP2 GSTM5 BOC SRRM2 CENPX TNC BRK1 PLPP3 SERPINF1 NDUFAF8 ANKRD28 TSPAN8 PLAC9 CLU ACTG1 COMMD6 HERPUD1 BUB3 CTSC MRPS21 EIF3A COX5B ATF3 NDUFB9 MZT2A MGP UFM1 FAM180B ATP6V1G1 AKR7A2 LAMTOR4 CLTB SEMA3B ACAP2 COX8A ELANE DSTN LAMA2 CBX1 NENF OLFML2A HNRNPC ANP32B DAB2 RBM17 PRDX1 FKBP9 SRPX DPP7 CCDC107 FDX1 SELENOF SPCS1 NSD3 GSTK1 VPS29 PROCR RAB32 RCN2 EEF2 TMEM45A SUGCT MPST COL5A2 MAGOH YWHAH MMP24OS CIB1 AEBP1 C14orf119 ACADVL RSL24D1 TMBIM4 UQCRB FAM20C APOD PEBP1 AKR1C3 SLC38A2 TIMP3 OSTC EIF4A3 GSTM1 COL6A1 NDUFB2 SERP1 ATP5MG ZNHIT1 NFIB ENPP2 LDHA NNMT ISCU DAP TMSB4X AKR1C1 FBXO17 RAB13 TAX1BP1 CBR1 DYNLT1 MYL12B CSTB IFI16 H3-3B RHOB CSGALNACT1 CALM1 GTF3A JUND TXNDC9 ANXA1 SF1 ENTPD1 FGL2 CAB39L TMED4 SLC25A1 CRYAB RALY S100A10 HSP90B1 ENY2 LRP1 CD99 JUN PLA2G2A COL6A6 COL14A1 TMEM179B CHPF DCTN1 AP1S2 HOOK2 EEA1 FAP TMEM147 BACE2 KLF3 TMSB10 COX7A2L MEF2A ABCA8 NEDD8 NDUFC2 SEM1 AKR1C2 ARL2BP SNX9 CPQ PSME2 CD59 C11orf96 CALU HMGB1 MCUB PPL COPZ1 BTF3 GCSH TMX4 SARAF PPP1CC IFNGR2 SGCA TMEM165 NDUFS8 ANXA5 HYI GAS6 H2AZ2 DEK SF3B5 VIM MATN4 LTBP4 MAFB S100A13 CAPN2 STEAP1 PODN TNFAIP6 ZFP36L2 HEXB VCP CAPZA1 ARRDC3 FOXP1 HTRA3 LSM7 FAAP20 PGLS TSC22D3 CD34 ZDHHC1 PSMB5 OCIAD1 EMILIN1 S100A11 MTCH1 TP53I11 MRPL41 PSMG2 ZNF511 EIF1B ECE1 SORBS3 GEM ANPEP ACVRL1 TUBA1C PITHD1 KLF6 LYPD3 PCSK1N MPZL1 UAP1 ICAM1 HIF1A EIF3E HP1BP3 ABHD14A IL15RA MRPL13 GSN OSR1 SH3BP5 HINT2 GPS2 SSPN HEG1 SOCS1 SERPINB4 CNIH1 GPNMB TCEA1 SOD1 AQP1 UBE2D2 EHD2 SEC61G H1-4 SMARCB1 MAP1LC3B DCLK1 ADM COXFA4 SDHC HCFC1R1 ANAPC11 PSIP1 TMEM263 FNBP4 RANBP1 SOCS3 DAD1 PTP4A2 LAMTOR2 TSPAN4 PSMA4 EIF2AK4 LARS1 ATP5MC1 ASPH GNB2 MCTS1 DKK2 MAP3K8 ADI1 DAZAP2 LAMP1 HSPA1B PHF20 MRPL14 COX6B1 COX5A SERPING1 RASD1 GFRA1 PSAP EMP3 LAMB2 SRP14 NFKBIZ CCT2 PSMD7 TUSC3 MAP1B MORF4L2 HIGD1A GAS1 COL6A5 MGAT1 LTBP1 CRY2 PIM3 PTMS WASF2 ZFP36L1 NDUFA12 LSM3 CCNL1 MATN2 PNPLA2 CEBPD DNM1 LSM5 TAF10 COX6A1 CHRDL1 ATP6AP1 PRELID1 AURKAIP1 COL6A2 PI16 CRISPLD2 RNF187 ATP5F1C RNF130 CYB5R3 LGALS1 FTH1 SH3BGRL3 PROS1 TSPAN3 POLR2L TEAD1 FGF7 TXNDC15 YPEL2 DNAJC1 MAN2A1 GUSB TUBA1A ST3GAL4 OSR2 CP STUB1 IL11RA NCBP2AS2 CFL1 UBE2E3 H1-10 RBM3 ISLR PFN1 TUBB2A PDCD2 CNIH4 ATP5PF CDH13 COMP SSR4 JAG1 THY1 ABCC9 CLEC2B PDIA3 MAPT EEF1B2 CHCHD10 STMP1 FLNA LARP4 EGR1 TMTC1 IFITM3 MPG ANXA4 CAPG MT2A ATOX1 PDCD6 RTL8A YWHAZ JTB XG MRC2 GINM1 RGS3 CPZ CBR3 ANGPTL2 PHGDH ZNF385A IFITM2 PHPT1 SCARB2 TIMP1 AHNAK2 SH3GLB1 MXRA8 HSBP1 ETFA APLP2 ID2 ACTR3 SUMO2 PDLIM1 SRSF3 EFEMP2 C1QTNF3 PSMA6 ATP5F1D ATP6V0E1 TAF1D DPT CTSB MFAP2 CNTN1 CDC42EP5 SUMO1 TWIST2 SRSF9 SPART POLR2K MTCH2 DBN1 SRA1 AHR NICOL1 SELENOP METTL26 SLC25A39 YBX1 CXCL2 DNPH1 PFDN5 OLFM1 ATP5MC3 ACAA1 AR LAPTM4A HSPA1A TMEM14C REL NEXN CARHSP1 C11orf58 LIMS2 AP2S1 LAMTOR5 ESD C1QTNF7 SNRPG P4HB NFE2L2 AGTR1 ADH1B MCOLN3 C5orf24 HSPH1 NDUFA13 CKB SELENOM KCTD12 SEC11A HSP90AA1 CILP NCOR1 UBE2A RNF149 FUCA2 GREM2 LAP3 VAMP3 CISD3 SRP9 IFI6 GRB2 KDELR2 EIF5A PLTP SVEP1 NHP2 ARL6IP1 ELOC PAFAH1B1 RELB ABLIM1 CALD1 ARHGAP10 CFD ERH ADAM33 CMTM3 PID1 CERCAM NT5C PLSCR1 MMP14 COL4A4 CAPZA2 TOMM5 CTSD OGN COPS9 HSF1 LARP6 FGFR1 GNPTG ITGA11 EEF1D CES1 HIKESHI TMEM50A RCN1 CCDC80 ACTB GADD45GIP1 THBS1 MSRB2 PPFIBP1 TMEM59 WDR83OS MASP1 CCN5 SPTAN1 DPH3 PLBD2 MICOS10 COX7A2 KRAS HSPB6 ZFHX4 HTRA1 NTAN1 CEP15 CCNL2 NR4A1 ATP5MJ SAR1A ITIH5 FAU ARPC5 CDKN1C TCEAL3 GNG10 SLITRK4 ITGAV LRP10 LRRC32 MT1E MED31 PRRX1 HERC2 THBS2 CXCL1 SEMA3C TRAP1 VAMP5 CAST ALDH2 SH3GL1 KLF4 TPST1 NUCKS1 SPAG9 TIMM13 ATP6V0C COX7B LTBR CAVIN3 TPM1 SF3A1 POMP S100A4 DCN BTG1 LPP NCOR2 BASP1 TPT1 NTRK2 CTSL GJA1 KLHDC2 CHURC1 POLDIP2 TXNL4A MMP23B SPCS2 PTPN13 RARRES2 SYNE1 RAB4A SFRP1 PTGES NIFK TXN PWP1 CISD1 GAPDH CPE CYP4B1 PCDHGC3 HLA-C ADIRF CYB5A SMAP1 MT1X SGK1 JUNB ELN H2AZ1 RHOBTB3 CEBPB VCAM1 MZT2B UGP2 FBXW7 CAVIN1 HOXA10 SFRP4 TPI1 RNASEK ZBTB16 NOP10 COL6A3 PRPF8 UQCRH CFAP410 SMDT1 LRRN4CL SMIM19 NCKAP1 BTG3 HSPE1 S100A16 TNFAIP3 NIBAN1 SSR3 TRIP10 NAXE H4C3 VCAN STRAP NAP1L1 EIF3M MYL12A CELF2 PALM2AKAP2 CSRNP1 SAP18 SLC66A3 FGFBP2 TIPARP C1QBP EEF1G ARHGAP29 CRELD2 SCPEP1 TOMM6 SERF2 CAV1 SIGMAR1 TMEM176A WLS PYURF RNF7 GALNT16 CIMAP1B EIF3K FILIP1L MAP1LC3A BAG1 UQCR11 ATP5MF CYBA TMEM160 PCNP LMNA PIK3R1 ARL6IP4 DHRS7 NDFIP1 PPIA MTDH ETHE1 RBX1 CD55 SURF1 AGPAT2 LRRC15 HINT1 SHARPIN SDHA LSP1 ITGAE UBA52 MAF1 SRP19 PRDX3 IGSF10 CCL2 SDF2L1 EPN1 SARNP SBSN NOL7 RGS10 ATP1A1 MGST3 APP RNF115 GLG1 FAM50A PCOLCE2 MFGE8 ATP5MK C12orf75 PTOV1 ATP5F1E NAMPT SSBP1 MAMDC2

Column: 41467_2024_46540_MOESM7_ESM.xlsx-FB1-gene_2
Genes (311): SLPI PTN ABI3BP CCDC85B STMN2 IFNGR2 COL6A6 LTBP3 CADM3 SNX9 CD81 GSTM1 MRPS6 CD68 HNRNPA3 ACKR3 YWHAZ SPON2 CES1 SNED1 CERCAM PLA2G2A APOE C1R PROS1 ALDH1A1 IGFBP4 GPC3 UAP1 UCHL1 TRIR IL32 CANX ADAMTS5 GAS1 MPG CD34 VGLL3 CTSK HSPA1B CRTAP PGLS GADD45GIP1 MAP1LC3A CDC42 HSP90AB1 NR4A1 SAT1 HLA-DRA MXRA8 DPT ADM HTRA3 SPRY1 NOVA1 CDH13 MZT2B HSPA8 TMEM176A CMTM3 CPZ LTBP4 SELENOP H2AZ2 ALDOA LMNA PROCR SQSTM1 PDLIM5 SLC29A1 LOXL1 CDKN1A PLPP1 CPVL THY1 RNF187 OS9 THBS1 ELANE CTSL NENF ANXA1 IER2 IGFBP6 NME3 OLFML3 DCLK1 C11orf96 PCOLCE KLF4 RHOB TGFBR2 NFATC4 CST3 HMGB1 NACA PI16 MFGE8 TMEM176B GNAI1 F13A1 SH3BP5 SERPINE2 CEBPD C1orf122 OSR2 IFI27 GNB2 CNTN1 COL3A1 C15orf61 PAM FTH1 NOP53 NFKBIZ SYPL1 DPP7 LHFPL6 EDNRB MYH9 LTBP2 LUM TPM1 SMOC2 GOLIM4 SSR2 PFN1 IFITM2 GNAS GSTP1 APP CORIN GLUD1 RAC1 ITM2A PMP22 HSPA1A APOD SFRP1 PSAP XG LARP6 VIM BTG1 TIMP3 DNAJB1 SF3B2 CXCL14 THBS2 JUND MAP3K8 SEMA3B H1-0 AHNAK2 CCNL1 TMEM35B ADH1B NFKBIA GRINA AHNAK PTMS HRCT1 CDIPT NICOL1 COL1A1 CLU SLIT3 AKR1C2 NUCLEOLIN KLF2 GAS6 SOCS3 TNC PPP1R15A MRPL41 COL6A1 TRAPPC5 FGF7 HLA-C IRF1 MATN4 CRLF1 IER3 CTSB CCN2 CYP4B1 PDE4D EGR1 PRSS23 PRDX1 COL15A1 TUBB ACVRL1 METRNL NUCB2 RHOBTB3 COL14A1 DUSP1 FN1 PPDPF MAPT MFAP2 MGP PPL PLAC9 TXNIP ACKR4 CHCHD10 IGFBP7 VKORC1 DKK2 SOX4 MMP19 FAAP20 PIK3R1 MYC CFH CEBPB SEPTIN7 UBC NPM1 TUBA1A EBPL DDX24 REX1BD CTSF TMEM165 ZFP36L1 DPP4 IGF1 CD74 PKDCC POLD4 CILP SPARC STUB1 TYMP ATP5F1D TWIST2 SEMA3D TUBB2A FKBP8 CYBRD1 CAVIN3 COL1A2 CP XRCC5 MMP23B TSPAN8 ESD CFD ARID5B MAFF HLA-DRB1 PJA2 GPNMB PRG4 HSPB6 C3 PLXDC1 OMD POSTN TAGLN2 HPGD CKAP4 COL6A2 ZNF503 ACTG1 PDGFRL MYLIP EFEMP1 CCN1 ZFP36L2 ITIH5 ANPEP MAP1LC3B QPCT FOSB HTRA1 RARRES2 MPST ARL6IP5 CYBA PNRC1 MTCH1 DKK3 BZW1 HSP90AA1 SOD3 SERP1 LGALS3 GSN FAP MEDAG ISLR DCN HSPA5 DNAJC1 OSR1 MMP24OS CXCL1 C1QTNF1 SNX3 SRPX GNPTG JUNB NDUFAF8 CLTB YBX1 CCDC80 EGFR

Column: 41467_2024_46540_MOESM7_ESM.xlsx-FB1-gene_3
Genes (300): PLK2 DDX5 DSG1 IER3 ACTN4 ADIRF MFGE8 MT1X DDAH2 CPVL FHL1 YWHAZ NFKBIZ TUBB2A TMSB4X PMP22 ABI3BP C2 AQP1 NPM1 COX5A CRLF1 DSC3 HAS1 NUCLEOLIN PRELID1 TSC22D3 GTF3A APOD ANG SLC25A5 HMGN1 PPP1R15A ADAM33 NPC2 PROS1 HTRA1 NR4A2 EEF2 RNASE4 HOXC10 TOB1 ANGPTL1 ZC3H12A PABPC1 HLA-C FOS CAPS LTBP2 IGFBP6 C1R YWHAG SGCA LGALS1 TUBB4B HNRNPA2B1 KLF10 TUBA4A OSR2 DNAJB1 COMP GAS6 HTRA3 HAS2 PROCR SMOC2 TPM1 C3 SSR4 CRYAB BGN CSRNP1 DAD1 CELF2 COL6A3 F10 PIK3R1 LGALS3 RABAC1 LYPD3 HSP90AB1 PCSK1N IFI6 PCOLCE2 TNFRSF12A TMSB10 JUNB IFITM2 TMEM258 CD59 PPP1CC CYBA CTSF ANK2 COL6A6 LUM PDIA3 N4BP2L2 SOD3 KLF3 CTSK TIMP2 CYP4B1 ANPEP ADAMTS5 MXRA5 EIF5A CLU F13A1 FXYD3 FBLN1 STMN2 HLA-DRB1 TGFBI APP SCARA5 PTMA NAMPT TNFAIP3 H1-4 ZFP36L1 FOSB TNC ZFP36 AHNAK PDGFRB HSPB2 PLA2G2A ADH1B SOD2 NFKBIA TXNIP ITIH5 SERF2 CD74 MOXD1 ID3 GSTM1 HLA-DPA1 TIMP3 IL32 CAV1 FGF7 EZR HOOK2 HNRNPA3 LAPTM4A NR4A1 CILP SFRP2 SERTAD1 EGR1 FXYD1 ITM2A CDKN1A EIF4G1 SRSF2 MT1E DDX21 GSTP1 GSN HPGD REXO2 FGFR1 PRRX1 SGK1 ADM BNIP3L C1QTNF1 SBSN COL12A1 CES1 WDR83OS CD34 BHLHE40 ARL6IP5 ATF3 MT1M COL6A1 GADD45B CUTA MFAP5 EIF4A1 HSPA1A MGP HLA-DRA IGF1 TAGLN2 PFN1 HNRNPA1 GAS1 HNRNPU TPM4 CHRDL1 PHLDA1 PDPN CXCL1 HSPA1B LAMA2 CKB NFE2L2 MT1A IER2 ANP32B ID1 TMEM50A HSPB1 ISLR JUN LIMA1 VCAN SPRR1B ITGB5 TSPAN4 FBLN5 NR1D1 AGTR1 OSR1 VKORC1 TAX1BP3 HLA-B CCN5 CPZ CPE PRG4 PHLDA2 MGST3 STAT3 SLC2A3 TGFBR3 LRRC32 TMEM35B FCGRT JUP TCF4 CALML3 ZBTB16 PRELP SLIT3 ACTB RGS16 S100A13 FTH1 C1QTNF7 TSPAN8 HSPA8 ELANE MYH9 ETS2 FILIP1L ELN SERPINB5 GPX3 MFAP4 BTG2 PRDX5 CYC1 KLF6 GEM MXRA8 DEGS1 HLA-DPB1 CXCL2 DCLK1 PLXDC2 CCDC80 TRIM29 MMP2 CALML5 PDLIM2 GALNT15 ICAM1 SERBP1 LMNA ARL2 MATN4 POLD4 VAMP5 IFI27 SLC39A8 C1QBP CSTA DCN SPON2 ALDH2 MCL1 ANXA4 C11orf96 CD81 MAFB S100A4 REL LAMC1 GREM2 POSTN CFH MT2A TUBA1C S100A16 PNKD

Column: 41467_2024_46540_MOESM7_ESM.xlsx-FB2-gene
Genes (513): TCF4 MMP2 TRIR NME2 IL6 PLA2G2A SON ATP5F1E GSTM1 ZNF608 OLFML1 AGTR1 SELENOP TMEM98 U2SURP ESD DUSP1 SPARCL1 LYPD3 YBX1 NFE2L2 LMNA MGP ASPH PLAUR DBN1 ABCA8 PRCP CCN5 GREM1 PRELP MAFF NPM1 EMP3 FGFBP2 BTG1 SAV1 AMD1 LAMC1 ARL6IP5 RNF19A CIRBP APOE QPCT XPC NFKBIZ AQP1 STAT2 RNPC3 LAMP1 LDLR NOP16 MIA3 ATXN7L3B MTSS1 DDAH2 LDAF1 MGST3 BST2 CCNL1 DPT CD44 RFTN1 OSBPL1A SOCS3 DDX5 RNH1 SVIL CALML5 MAMDC2 SCPEP1 GPX8 IGFBP6 RNASE4 BCL3 KLF4 NFKBIA C1QTNF7 NR4A2 HLA-B FBN1 PABPC1 HOXC8 HMGN3 ICAM1 CHID1 TMEM43 CCNI COLEC12 PID1 VPS13C VIM SMOC2 GLG1 ZBTB16 SCARA5 DNAJC3 LEPROT OPHN1 ANG PKN2 CD9 PRP4K FIBIN XG JUNB MYC SERPINE2 MARCHF3 TSPAN4 MT2A GINM1 SYNE1 YBX3 ZNF385D MFAP5 DHRS7 EEF1G ZNF638 FBLN5 CTNNA1 CYBRD1 EPB41L2 C1S SRP14 CRYL1 CP LHFPL6 ABCA9 ELL2 TSC22D3 MBNL1 EEF2 HTRA1 FAM180B CEBPD VAMP2 PIK3R1 CXCL2 GLOD4 PAFAH1B1 H2AZ1 PPIA KDM6B HSPB2 ATP5F1D LBH COL1A1 IL33 USP15 INHBB PDGFRB ACTG1 CD99 PDGFRL SWAP70 GSTM2 LGALS3 MITF FOSL1 IL1R1 PCOLCE2 ZC3H12A CRYBG3 NIN PNRC1 SERTAD1 PPP1R15A TMBIM6 SPTBN1 HLA-C PJA2 COXFA4 HSPA8 LDHA TMBIM4 RAB13 LUC7L3 JUN ZRANB2 SUN1 PLS3 EPAS1 SMC3 MXRA5 OSR1 IGFBP4 TMEM176B F2R AMOTL1 IL16 CDKN1A MT1M IL34 PRRX1 INMT DNAJA1 BSG FGL2 DKK2 MAPT TUBB4B PPIC EIF5 SH3BGRL3 PI16 C1QTNF1 GALNT16 EEF1A1 TCF7L2 PIK3IP1 ABCA6 TSC22D1 EIF5A TRIO ARGLU1 TXNIP ADH5 MT1X THRA ANAPC5 NBL1 PTMA MIDN NR4A3 FKBP9 NEGR1 MFAP2 ZFP36L1 PMP22 EIF4A1 PIM3 DNM1 IGFBP7 EIF3F SLIT3 PTN FLNA GPNMB SQSTM1 TSPAN8 CST3 SELENBP1 CRYAB ITGB1BP1 HP1BP3 PRPF8 TPM4 TIMP3 CCPG1 PPFIBP1 TCF12 SERPINA5 TXN LAMA2 TOB1 F10 CCL19 HOXC6 ELN BTG3 TNFAIP3 SMDT1 NAMPT TNFRSF12A CPVL ACKR4 ADD3 IFITM2 IER3 ERLEC1 CYP1B1 SGCA HLA-A NTRK2 SEMA3D TMEM176A ADH1B IFITM3 SPTAN1 CD46 ITIH5 OLFML3 FAM114A1 FKBP5 TUBA1C PTCH2 DOCK9 N4BP2L2 PROCR MATN2 CPXM1 GPRC5A RBPJ MAP3K8 BBS2 COL1A2 AHNAK DCN SELENOW LOX SLIT2 SLC27A3 CSRP1 FOS PSAP EEF1B2 TULP3 SLC2A3 CPE CGNL1 NR4A1 MYOC IFI6 CLEC3B SF3B2 ZNF22 RAB14 APP WTAP S100A10 NUMA1 GDF10 PHLDA2 FKBP1A MEDAG KITLG SERF2 OLFML2B CRABP1 CD151 ANXA5 PLD3 DOCK1 ZFP36 TSPO EFEMP1 JAM3 MT1A AKR1C2 TMSB4X CSRNP1 TPT1 PIM1 LEPR RGS22 ZEB2 GREM2 IFI27L2 HRCT1 TNFAIP6 SEPTIN7 MIF FOSB GOLGA2 BAG1 OSBPL9 SNRNP200 MT1E FBLN1 MCL1 MDK ELANE EEA1 TNFSF13B ZFPL1 ARHGAP10 PAM TNFRSF1A DSG1 LY6E APOC1 IER2 AR NOP53 CFD CCN1 SRSF5 CCDC85B ITM2A ASAH1 FN1 CBX1 IGF1 DST NR1D1 DAD1 APLP2 VPS36 ANGPTL4 SBSN IRF1 CXCL12 PRSS23 EAPP PHACTR2 MFGE8 S100A11 HCFC1R1 MGST1 FAM13A CEBPB H2AX EZR FAXDC2 KLF2 JUND PEX39 TGFBR3 LAMA4 VIT EGR1 BAZ1A WASF2 SEPTIN10 ARCN1 B2M HOXC10 ADGRA2 EDNRB SLPI SPTSSA SCARB2 ATF3 RNF216 ECM2 C3 VPS35 HEXA SLC1A5 LURAP1L PCM1 HOXC9 CFH UROD FLT3LG EPS8 GEM PROS1 LRP1 LAMC3 TMEM37 PDLIM5 PTGFR PLSCR4 SOD2 SRPX NRP1 FGF7 CES1 TMT1A RARRES2 LZIC LAMB2 CTSD SLC25A5 HNRNPA1 HOXA10 TAX1BP1 ABCA10 IGFBP3 C11orf96 HOXB7 HSPB6 SAT1 ARHGAP12 DDX3Y PLP1 RNF13 CD34 CD99L2 H1-0 TBX18 DDIT3 CTSK CHRDL1 FCGRT SERPING1 MANBAL LAMB1 SLC25A36 DDX21 FBLN2 NRN1 REXO2 PFN1 MFAP4 TPM1 RAN GFRA1 COL12A1 TYMP GNAI1 ADAM33 NOSIP FTH1 THBS2 DSC3 LIFR OMD PNISR PER1 RELB CADM3 KMT2E FTO LDB2 APBB2 BTG2 SVEP1 TMEM9 AHNAK2 ALDH1A1

Column: 41467_2024_46540_MOESM7_ESM.xlsx-FB2-gene_1
Genes (860): SYPL1 SPPL2A GPAA1 AK3 RDH14 MFAP2 SUPT4H1 FILIP1L HMGB1 RELB IFITM3 CSRNP1 LAMP1 ACAP2 PYURF THRA CCDC47 NOVA1 SGK1 SPARCL1 DNM1 CREB3L1 DCN RPN1 MGST3 EIF4A3 GREM2 LIMA1 PPIB SH3PXD2B LY6E LSM8 ARL6IP5 NUCKS1 ADI1 SF3B6 TMEM179B NAXE ZYX PEBP1 NFIB CYBA TMED10 SCARA3 RHOBTB3 HEBP1 PSMB6 AFG3L2 SNX21 PCOLCE ARF5 ACVRL1 EEA1 RRBP1 HSPA1B LRRN4CL CRYAB CXCL14 SERP1 OAZ1 ISCU C5orf24 FUCA2 TFG PTMS ILF3 ANGPTL4 ATP6V0C GEM YBX1 COL6A2 ACAA1 LAMTOR4 JUNB HIGD2A AKR7A2 IGFBP6 ARHGAP10 ELF2 COMP TMEM126B RAC1 TMEM160 HNRNPM HSP90AB1 MAP1LC3A AKR1C2 CTSF PEA15 DIO2 UBB SDHA JTB FOSL1 SURF1 CRIP1 JAK1 TPM1 MRPS12 C1QBP REXO2 VMP1 MYL9 CEBPB NOP10 HIGD1A ABHD14A GADD45GIP1 IDS ECHDC2 JUN MYC NPM3 AQP1 MMP19 INAFM1 METTL9 UXT GYPC MYL6 DYNLL1 SPCS2 CLU RHEB ETS2 PIM3 TRAP1 ARL5A SRSF4 EBPL LEPR TCEA1 CSF1 SUMO2 CCDC25 PTOV1 LRP10 MRPL41 KDM6B STEAP4 BTG3 RNMT LAMTOR5 SPCS1 PAXX POSTN C15orf61 SDF2L1 TAX1BP3 UBE2B VPS4A TMEM167A MGAT1 VCP POLR2K ZFYVE21 TXN TMEM50A CYP7B1 ZNF503 GSTP1 SLBP CHRDL1 LMNA SUB1 TNIP2 RHOB TWIST2 EIF3K VIM PRSS23 CILP RCN2 SOCS3 BTG2 EFEMP2 CDC42EP1 BCL7C POLDIP2 PLXDC1 SUCLG1 ATP5MG PLAC9 GDF10 IGFBP5 SMCHD1 IFITM2 PFKL INPP1 AHR PTGDS COL6A1 MRPS26 CD47 NEDD8 KLF3 HSPA1A ATP5PF MMP23B ARL6IP4 PSMA2 MRC2 MGST1 SRRM1 ENY2 RNF7 LSM14A COX8A MGP TUBB2A CTSL MMP24OS TPM3 TNFRSF1A PLTP DBN1 SLC25A24 BAG1 ESD TIMM13 LRRFIP2 DYNLT1 SLC25A1 KCTD12 PPP1R10 NDFIP1 HLA-B CPXM1 RNF187 ATP5MC3 HSBP1 XRN2 TSHZ2 LRP1 POMP ATP6V0E1 CIAO2A CKLF CXCL2 IFNGR2 SKP1 SBSN ATP5MC2 MZT2B COL6A6 LYPD3 PGLS STMN2 HSPB6 PPA1 IER2 CIMAP1B NOL7 TRAPPC5 ZFP36L2 FNBP4 SF1 MTCH1 FAXDC2 FAP RBX1 DAB2 MYL12B MT1X ATP6V1G1 THY1 VASN OLFM1 NME4 CXCL3 EGFR TMEM263 UBE2J2 MRPL13 NOTCH3 S100A13 CHCHD10 SRRM2 LTBP3 CFD ATP1A1 CAV1 OLFML2B ATOX1 COX5A AGPAT2 CRY2 UQCC2 CERCAM PRXL2C KTN1 METTL26 CALD1 ADIRF TIMP2 NR4A2 TPT1 ZNF385A CSTB LGALS3 COX7A2 SLC66A3 ITGAE MED21 PCDH18 ATP6V1F BAG3 SAT1 FXYD6 RASD1 YWHAH NDUFA13 DCXR GCSH CYB5R3 COL6A5 SRPX ARMC10 NEXN GLUD1 PDLIM1 UBE2E3 CCN1 RAN CDK16 TMEM165 ATF3 TSPYL2 TOB1 MPZL1 MUSTN1 TIMP3 CIB1 SRSF9 EMP3 FMO1 MRPS34 FBLN2 PPP1R15A UQCRFS1 CDH11 PCDHGC3 STMP1 PDCD6 SERTAD1 IGFBP4 MAP1B PID1 PHGDH MARCKSL1 KLF2 COL6A3 RNF149 RBP5 GSTM2 COX6A1 PSMA4 RASL11A SIGMAR1 PPDPF ZMPSTE24 RAB4A SPARC C11orf96 PI16 NBL1 SF3B5 RRAGA PSMB2 PIM1 CCNL2 LSM7 NFE2L2 TNC REX1BD CRIP2 ID2 RAMP2 SARAF GSTA4 PSMA1 ZBTB16 KCNE4 P4HB UBA52 ITM2B AHNAK FDX1 AFF4 FOSB FBLN1 TMSB10 RING1 CAVIN3 FAM50A COL14A1 BRK1 VPS29 CLEC2B COX6B1 CRABP1 CADM3 HSP90B1 TRIP10 MYO1B WASF2 MRPL36 LTBP1 FNTA PAIP1 MCL1 PSIP1 VAMP5 ANO6 DPT GSN AP2S1 TMEM59 TMSB4X AGTR1 MICOS10 TOP1 ATP6AP1 CDC42EP5 SMAP1 ST3GAL4 NIFK SUMO1 SHARPIN CES1 ATP2A2 ACTB PSMD8 TNFAIP2 PLOD3 SCARB2 HSPE1 SERF2 TPST1 CD302 CLTB NAAA NTAN1 NNMT ABCC9 SPON2 TSC22D3 TSPAN3 NDUFS5 DPP7 TRIM47 HTRA1 CCNL1 CFAP410 ITIH5 TOMM40 RAB18 GTF2H5 UBL5 CCDC85B CHRAC1 UQCRH NDUFAF8 SELENOP FGL2 HMGN1 CNTFR ARLN PER1 TUSC3 KDELR2 PHLDA1 SSR2 ATP5F1C CD9 MAFF MXRA8 VCAN C22orf39 TMX4 CTHRC1 HERPUD1 GRINA HMGN4 CTSK NDUFA11 PIK3R1 GTF2A2 PHLDA3 CD59 PRRX1 TOB2 ZNF511 BOC PPP2CA HMG20B SNX6 CD34 EIF5A PRELP YWHAQ RGCC S100A11 OSR1 PTPRA RAB5IF TFDP2 STEAP1 C3 JAG1 NAP1L1 H4C3 SURF4 CXCL12 IER3 AP2A1 COL1A2 BASP1 RFTN1 HSP90AA1 APOC1 CYP27A1 MRPS21 ADH1B H2AX SELENOM CFAP97 SSPN SUMO3 SNX3 MIMS2 OSTC NSD3 ZFAND2A HOXC6 EIF2AK4 SPAG9 CDKN1C ZFP36 KLC1 PPM1G TIMP1 MCUB FKBP5 CREG1 CALM1 NTRK2 LTBR SDAD1 LMAN1 RNF24 ACTG1 MPST LHFPL6 FSTL1 IGSF8 COL5A2 FBN1 TMBIM4 VAT1 FAM174C RAI2 HINT1 IFI6 CFL1 NCOR1 FTH1 EEF1D CCDC107 SEMA3C CNIH4 GREM1 CNN2 TNFAIP3 ANAPC11 RBM17 FAM20C PNPLA2 PTPRS RSPO3 KAT8 CDC26 CD99 GLUL CHD1 SQSTM1 IFI16 OGN SERPINB4 CFH PCBP2 MTCH2 AFF1 ETHE1 CISD1 KRAS RNASET2 ABI3BP ALDH2 RNF115 DUT PDIA3 YPEL2 FEZ1 COA3 EMP2 PHPT1 RER1 FXYD5 CDKN1A LDHA ACTR3 FKBP1A NDUFC2 MOCS2 LAPTM4A DKK2 COX7B TPM4 GAS6 SH3BP5 PPIA SNU13 RNF130 GRB2 TAX1BP1 PSMB3 CD55 HOOK2 YPEL3 ZNF580 CALU CSGALNACT1 CHMP4B TMX1 XBP1 SEC61G YAP1 ASPH SH3BGRL3 REL UBE2D1 HSF1 HEXB MAFB COX4I1 CMTM3 DAD1 CYC1 SAR1B ADIPOR1 CDIPT PRELID1 SNRPD1 CALM2 CUTA TRIR PHYKPL GNPTG PODN CD248 MFAP4 RSL24D1 SHISA4 DDR2 IL15RA ERRFI1 NFKBIA EPN2 ZDHHC1 MAF1 RNASEK LUM MAP3K8 ICAM1 PLBD1 FKBP8 ADAM15 RECK SUDS3 PHF1 CTSC SREBF1 GTF3A FKBP9 NR4A1 PRDX3 MCUR1 SRP14 SETD5 DDX5 MORF4L2 TCEA3 DEK AKR1C3 GNB2 FGF7 SEPTIN7 MPG SNX9 KLF4 NPDC1 RBM42 COL4A4 PPL TUBA1A COL3A1 BCL3 HSPD1 SOD2 POLR2F WDR83OS EGR1 COL1A1 SEC61B MYL12A EIF3F PLBD2 CAST SORBS3 SSR4 PITHD1 ANKRD28 SOX15 CNIH1 STUB1 INSIG1 PSMD7 NME1 SRPRB CXCL1 MYDGF PPP1CC EIF3E NOP53 NT5C HERC2 RALY UBE2D2 IGFBP7 DESI2 ARF4 ATP5F1E SSB NFKBIZ JUND PSMB4 GPX3 SMARCB1 RBM3 SDCBP EIF4E IRAK3 PFDN5 RACK1 ANGPTL1 GSTM1 RAB13 MORF4L1 BIN1 GLT8D1 POLR2L ARPC5 CRTAP WTAP TBCA BTF3L4 SOCS1 ARPC1B GUSB TMEM47 CIAO2B RNF11 ANGPTL2 HINT2 AKR1C1 PRDX1 PTN TXNDC17 ZC3H12A B2M HYI HIF1A KLHDC2 NPC2 DNAJC1 CISD3 MZT2A PDCD2 CCN2 IRF1 COX7A2L CBR3 LGALS1 MAP1LC3B PROS1 LRRC32 RCN1 LSM5 TIPARP ANXA11 ZFP36L1 COPS8 PFN1 APOE FHL1 NUP98 VSIR FAAP20 GAPDH KLF6 ANP32B GUK1 SFRP2 COXFA4 CEBPD MFGE8 VAMP2 SARNP GPS2 CRELD2 ERH EPN1 COX5B MGLL NENF CALM3 BGN CYB5A ATP5F1D ZFAND5 GLDN SLC25A39 CCL19 ACADVL CAPN2 ZNF302 H2AZ2 LARP6 RANBP1 TMEM37 CKB PTGER3 CPNE3 CST3 SOD1 HNRNPAB S100A4 NIPSNAP2 PLPP3 CYP4B1 EEF1A1 GSTO1 EMD SEC11A LTBP4 MASP1 RTL8A APP SPTSSA

Column: 41467_2024_46540_MOESM7_ESM.xlsx-FB2-gene_2
Genes (282): CTSF SSR1 AKR1C2 SFRP1 PTOV1 FHL1 PRDX1 CADM3 SEC61G MYL12A PSMB3 MORF4L1 HSP90AA1 CKB NOVA1 SPARCL1 APOC1 COL6A6 EPN1 CFD OSR2 NENF ZEB2 TUBB SNX9 RAMP2 SERPINF1 EMP2 PLPP3 FGL2 CYP4B1 IRF1 BGN SLC25A1 SKP1 PODN MXRA8 ANXA1 HSPA5 EDNRB MTCH1 GNB2 TUSC3 C15orf61 HNRNPA2B1 CEBPD NOP53 CCDC80 TUBB6 NFKBIZ HLA-DRB1 COL1A1 RAC1 IGFBP4 IFNGR2 TUBA1B LARP6 CPXM1 C1QTNF1 SNRPE SSPN PI16 MMP24OS GLUL HAS2 PPL HNRNPR MARCKS CFH CDKN1A MMP19 CILP TRIR ECHDC2 TNFRSF12A HSP90AB1 REX1BD PRR16 CAPN2 HSPA1A CD9 FTH1 MCUB SREBF1 PLA2G2A ISLR HYI EFEMP2 CIMAP1B TNFSF13B CERCAM GSTM5 ACTG1 GSN MXRA5 RAN FOSB SLC27A3 SRPX UQCC2 SET PDLIM5 VKORC1 SH3BP5 SOX4 LRP10 MYC NFKBIA TXN COL6A1 ERRFI1 PLAC9 LY6E MFGE8 B2M CXCL14 SPON2 PTN APOE RNF187 KCTD12 AHNAK RNASE4 SELENOW HSP90B1 EGR1 VIM SEC61B CANX HERPUD1 ANXA11 GPC3 SORBS3 RBM3 GAPDH SOCS3 AHR MAP1LC3A SNX3 PDPN IL33 MAF1 CYB5R3 KLF2 PRSS23 COL3A1 PSME2 HSPD1 HNRNPA3 CXCL1 CSRNP1 ACVRL1 ECM1 PGLS ZFP36L2 PPDPF FBLN2 TIMP3 RASD1 PRELP CHCHD10 ZFAND5 ENO1 TPM3 LAMP1 GRINA MUSTN1 PNPLA2 CTHRC1 MFAP5 DPT MZT2A EPHX1 CYP1B1 HIF1A HLA-DPA1 LMOD1 CALU HSPB6 GSTM1 SOD3 HLA-C EBPL HNRNPU ABHD14A EIF3F HSPA1B ATP5F1D HTRA1 CCDC85B SNRPD1 MAFF SQSTM1 MPST IGFBP7 ANPEP FXYD6 CMTM3 CRLF1 JTB EGFR SLC29A1 MAP1LC3B PPIA IL32 PCBP2 MBNL1 SLC2A3 NME1 LTBP4 NUCLEOLIN VCAN BIN1 IGFBP6 RNF130 ERH RGS16 HMGB1 CD68 CD248 ZDHHC1 GAS6 PSMA6 HNRNPK HTRA3 TAGLN2 ATP6V0C IGFBP5 PSIP1 CAVIN3 CRABP1 STUB1 CCL19 LGALS3BP CFL1 DDX24 PTMA PTGER3 NTRK2 PROCR HLA-DRA RHOBTB3 CDIPT COL6A3 MPG KLF4 RHOB ITM2B APOD CD74 CST3 TPI1 FBLN1 TNFRSF6B PRRX1 CCT6A VAT1 CRTAP SRP14 FKBP8 SMDT1 GPX3 RBM25 IER2 GSTP1 ACTB PLTP HNRNPDL ABHD14B OSTC SRPRB MGP SLC25A5 DPP7 IGF1 PNRC1 TWIST2 JUNB SCARA5 BTG1 GNPTG ZNF503

Column: 41467_2024_46540_MOESM7_ESM.xlsx-FB2-gene_3
Genes (231): PRELID1 ANXA1 IL32 HNRNPU PHLDA1 HNRNPA3 MGP SLC25A5 LRRC59 BGN LMNA MT1M GEM CALML5 PPP1R15A COL1A2 DCN JUND LAMC1 RAMP2 CXCL2 ACTB ADH1B GPC3 VKORC1 HNRNPA2B1 THY1 BEX3 SCARA5 ADIRF CEBPB NAMPT OSR2 CLTB PI16 SMDT1 PLPP3 MFGE8 S100A4 CLU RBM3 SLC2A3 STAT3 GSN HAS2 MXRA8 MGST3 TFPI LGALS1 PFN1 MGST1 NME1 NPM1 OSMR SLC29A1 COL6A1 CCDC80 CITED2 PLTP FOSL1 ECM1 CTSF GLUL C11orf96 SDF2L1 CCT6A FXYD1 IGFBP6 ATF3 FBLN1 SERPINE1 CD81 LGALS3BP IER3 COL6A6 MT1X CYCS AHNAK EIF4A1 TIMP3 MUSTN1 TXNIP SBSN PDPN COL14A1 JUN F10 COL6A2 POSTN APOD SERPINB5 C1QBP TIMP1 GUK1 HMGN1 ATP1B3 PPL HNRNPDL RAN TNFAIP2 CYP4B1 GAS6 PTMA NR1D1 SPON2 EGR3 CAV1 TNFAIP3 APOC1 TAGLN2 TMEM35B TUBA1C LGALS3 CRABP2 RGCC ANG FCGRT ELN S100A13 SOD2 MFAP5 HSPB2 ATRAID WTAP KDM6B GSTM5 SRSF2 SERF2 SERBP1 NR4A1 CD59 TUBA1B CALML3 FBLN2 C1QTNF7 GCSH DNAJB11 NUCLEOLIN ARPC5L HTRA1 ICAM1 NR4A2 PDIA3 CD34 ANPEP LDHA ZNF593 TNFRSF12A TSC22D3 APOE MAFF EIF5A CRYAB TAX1BP3 YBX1 PRELP MMP2 ANP32B SLC39A14 NFKBIA HSPB6 MYL9 MT2A SERPINF1 PODN DDAH2 ANXA4 DDX5 TUBB2A BTG2 TPM4 CCL2 PRDX5 SERPING1 ENO1 POLD4 FILIP1L KLF6 ZBTB16 IGF2 SRM RANBP1 CILP CCN5 FBLN5 COX5A MT1A LUM PPM1G PLPP1 ARL6IP5 CTSK C1QTNF1 ACTG1 TGFBI COL6A3 PMP22 SPARCL1 CHL1 ISLR NOP53 KDELR2 GSTM1 TSPAN4 MIF HSPA8 GPX3 CD74 EFEMP1 NFE2L2 IGF1 BHLHE40 SOD3 PDLIM2 GRN CYBA TUBB4B CAT ZFP36L1 DDX21 SAT2 HNRNPAB HLA-DRA HTRA3 TUBB HSD17B11 CARHSP1 CYP1B1 SPRR1B ZFP36 RNASE4

Column: 41467_2024_46540_MOESM7_ESM.xlsx-FB3-gene
Genes (628): ELN PLAC9 LDHA UBL3 FOSL2 PJA2 IL34 UBD CHMP2B STAT1 PEBP1 STAT3 C1orf198 SYNE1 MRPL51 HMGN3 HSPE1 PPIB FN1 APLP2 MAPKAPK2 SH3BGRL3 MT1F REEP5 VSIR CBX1 NFKB2 TTR ZBTB16 CLEC2A LURAP1L PTPRS MAMDC2 PLXDC1 RAB13 TMEM176B TAP1 CYP7B1 IRS1 FBLN5 RETREG1 EID1 AXIN2 COX8A TPT1 OSR2 QPCT TWIST1 OLFM2 C1R ANG ZFYVE21 OLFML1 APOE RBMS3 ITIH5 NNMT CYCS STC2 VDAC1 RAN ROBO2 STMN1 SGCA COL3A1 SGCD NEGR1 ATF3 PSAP HNRNPAB HLA-F APP TCF7L2 CTSA AKAP6 CAVIN1 HSPB3 SOD2 NPTX2 PSME2 TMEM45A GSN F10 AHR TIMP1 FOSB PCDHGC3 IFITM2 CALML5 FAM217B TNFRSF19 SPARC WNT11 ATG14 RAB11FIP2 CALU CRYL1 NAMPT DPT PRPF6 MIF FLNB TMSB10 TPM1 SLC16A3 TPM4 PTGES EPB41L2 ARRDC3 FAM204A PNKD HMCN2 EFNA5 TTC39B PFN1 SBDS NUMA1 CDKN1A SPRR1B DYNLL1 PNISR SOX4 ITGAV SLC2A3 LEPR RNASE4 CNTFR TMEM43 LUM PHIP FIP1L1 PDPN PPFIBP1 NAV1 TCEA1 TNC TYMP NDUFB1 PLPP3 SON RBP5 STEAP4 PCOLCE2 TSHZ2 AQP1 RNASEK HSPB2 MT1E SLC39A8 PAFAH1B1 FKBP10 CFH COL4A2 REV3L LEPROT HSPB7 IFI30 NDUFB2 SNRNP200 COL6A6 LRRC2 FIBIN BIRC3 CTHRC1 HMGB1 CD59 TMEM98 SLIT3 COL6A3 PAPSS2 LRRC15 SERPINE2 TNXB SOCS3 PID1 COL13A1 MASP1 GGT5 HEG1 RND3 HLF FCMR STEAP2 COL5A2 APBB2 MYADM DLC1 EXPH5 TBX18 TAPBP MYH10 ZNF608 ADAMTS2 YBX3 RCN1 MT1X CD74 SOD3 F13A1 LYPD3 SPRY1 HOXB7 AMOTL1 FUS BHLHE41 PHKG1 COL21A1 RAI14 TUBA1A ETHE1 MXRA5 SPON1 SBSPON PTGDS ABI3BP DYNC2H1 CMTM3 EEA1 MATN2 C12orf75 CPNE3 CTSF LTBP2 CXCL14 PYCARD TNFRSF6B MOB3B GOLGA2 PRXL2C PGK1 CD47 HOXC10 SELENOM SYTL2 SF3B2 VAMP2 ADAM22 PDGFRB P4HA1 VIT SEMA3D ITM2A ECM2 FST THRA LDAF1 CNTN1 CCL2 ISM1 CCN4 TMEM204 GGCT STAG2 SVIL ENHO PHACTR3 SERPINE1 ARGLU1 LGALS3 SPTSSA LAMB2 ZNF385D HEBP1 SGIP1 CD248 MT1M SERP1 LAMP1 POGLUT3 DHRS7 ATXN7L3B SCAND1 OSR1 GPSM2 MMP19 HOXC8 PDGFRA SERPINB4 EPHB6 CTSC IL16 NPDC1 FKBP9 ADAMTS5 ECHDC2 MITF PREX2 MGP PSMB9 C2 ITGA11 RHOJ TNFRSF1A CKB AR STEAP1 PLSCR4 INHBB ADAMTS12 NDRG1 LDB2 BACC1 TMEM9 RBFOX2 DDAH2 MFAP2 LMNA CEBPB IL32 ARL6IP1 IFI27 CRABP1 COL6A1 S100A10 CCL19 VMP1 CLSTN3 POSTN CD68 DUSP1 TPGS1 MMP2 C11orf96 PHPT1 MCOLN3 THBS1 DOCK9 TNIP1 LAMC3 PLXDC2 GSTT2B COL6A5 BASP1 LUC7L3 RGCC SMU1 THSD4 MFAP4 ISG20 COL15A1 CXCL1 CHN1 PNRC2 HIF1A TCEA3 HOXA10 EIF4H COL14A1 ZRANB2 MEF2A CTSH XPC BHLHE40 PDCD4 GNAI1 COL6A2 MRPL12 VAMP5 PLD3 FTH1 TWIST2 ENPP5 PFDN2 TRABD2A WASF2 CCDC80 HIBADH AP2S1 ARF4 ARHGAP18 TBC1D16 CBX5 KCNMB1 C1QTNF1 SRP14 CXCL2 TXNDC17 DSC3 CST3 ENPP2 SEC61G HSPA2 CLTA JUN WNT16 TNFRSF12A CYB5A TEF ANAPC11 OST4 IFITM3 RELB FNDC1 TXN IGFBP5 TSC22D3 DBN1 EIF4A1 PDIA6 ARL6IP5 CTSB H4C3 PRELP HERC2 AHNAK2 EPHX1 NR1D1 FOS WIF1 PLTP FKBP5 PAPPA EMP3 ZNHIT6 FREM1 RECK NUDT4 APELA PCOLCE FHL1 GSPT1 HAPLN3 GREM2 CAVIN3 RACK1 PPIA IER2 DDIT4 ARPC1B AKR1C2 EGR1 GLDN PPP4C CYBRD1 LTBP1 NFKBIZ APOD MAGED2 NCAM1 DDR2 YBX1 IL11RA PIK3R1 POMP NPC2 LUZP1 FAP SBSN THY1 LAP3 FBLN7 SSR3 LTBP4 IL1R1 LHFPL6 CLU PPA1 PDGFD BNIP3L HLA-B TXNIP LITAF OSTC MYO10 NICOL1 CLEC3B PTGIS LAMA2 AHNAK DCLK1 NME2 DDIT3 TAGLN2 DDX27 TMT1A TIMP3 UGCG ANGPTL5 IL17RD GPC3 CFL1 ISOC2 WNT5A RRAS SGCG SSR4 CD34 LIMCH1 SAT1 NAV3 COL16A1 DSG1 WLS AK5 VIM CRYAB C1orf122 SDCBP ADH5 IGSF10 EPAS1 JAZF1 GSTM5 NUCLEOLIN ROMO1 TLE4 CES1 ACP5 ADIRF IFITM1 NACA EIF5 IFI16 AP1S2 TMSB4X SERPINH1 RAPH1 SSPN DDX17 TMTC2 IGFBP4 S100A11 PKM TMEM50A TUT4 SEPTIN11 PPP1CA GUCY1A1 SUB1 AGTR1 MT2A GALNT16 CD82 FCGRT SMOC2 ATOX1 DKK3 ARPC5L PAM FNDC3A SLC25A5 ZNF704 CDC42EP3 CAPS XG ZFP36 HLA-DRB1 CADM3 CEP112 SERPING1 PABPC1 USP53 NBL1 F2RL2 LRRC32 F2R S100A4 DMAP1 CYBA DIO2 PNRC1 LRIG3 SVEP1 CFD EMX2 B2M ENTPD1 ASPH PER3 SCARA5 PRSS23 FKBP1A TNFAIP3 CNIH4 C1QTNF7 CIMAP1B NAAA ATP5F1E LRP1 CIRBP SSC5D GSTM2 GPNMB AKAP12 COX5A DDX3Y COPS8 IL4I1 FBLN1 SERF2 MIA3 DKK2 PER1 SPATS2L CD9 CENPC TAF7 SEC61B P4HB SRSF5 PHLDA2 ADH1B PCSK1N PI16 TCF4 CCN2 PTN TNFAIP6 PNN LRRC17 NKD1 NBPF26 IRX6 PSMB3 NPM1 OLFML3 GAS6 JUNB MTSS1 TIMM8B SELENOP FSCN1 TUBA1C CREB5 KCTD12 TMEM176A SEPTIN7 ATP1B3
